Paper: PMC12856854
Gene lists read by software from the paper's tables and supplementary files (Rummagene). Names were converted to human gene symbols, whatever the organism studied; row order is not kept.

Column: main.nxml-Table_1-Formulations
Genes (10): F2 F7 F12 F10 F9 F8 ATP5PF F3 F11 F5
